Paper: PMC12858599
Source: Rummagene, which extracts columns of genes from supplementary tables. Genes are given as human symbols even where the study used another organism, and not in the table's order.

Column: 204_2025_4189_MOESM2_ESM.xlsx-OTA_nuclear_significant-OFFICIAL_GENE_SYMBOL
Genes (271): ABCE1 ABHD10 ABHD14A-ACY1 ACAD9 ACAT1 ACLY ACY1 AHCY AHSA1 ALDH1B1 ALDH9A1 AP3B1 APRT ARF1 ARF3 ARF4 ARF5 ARFGEF1 ARL1 ATAD1 ATP1A1 ATP1A3 ATP1B1 ATP2A2 ATP5F1A ATP5F1B ATP5F1C ATP5F1E ATP5ME ATP5MF ATP5MG ATP5PB ATP5PD ATP5PO ATXN10 BAX BCKDHB BSG CACYBP CAND1 CAPN1 CD59 CDK4 CDK6 CDKN2A CEP55 CISD1 CLIC4 COA7 COMMD8 COMT COX5A COX5B CPNE1 CPNE2 CSE1L CYB5A CYB5B DCUN1D5 DDX1 DDX19A DNAJC11 DNAJC3 DNM2 DSTN EEF1A1 EEF2 EFHD2 EGFR EHD4 EMC6 ENAH EPPK1 ERGIC1 ERO1A ESYT1 ESYT2 ETFA FARSA FASN FDPS GBF1 GFPT1 GLG1 GLIPR2 GLS GLUD1 GLUD2 GNA11 GNAI2 GNAI3 GNAS GNB1 GNB2 GNB4 GNG12 GSTM3 HIBADH HIGD1A HIP1R HSD17B12 HSPB1 ICAM1 IDH2 ILK IPO9 ISOC2 ITGA3 ITGAV ITGB1 ITGB3 IVD KMT2D LAMTOR3 LDHA LDHB LIMS1 LMAN1 LONP1 LRPPRC LUC7L LYPLAL1 MAGED2 MAT2A MCU MELTF MLEC MMGT1 MND1 MOV10 MOXD1 MRPS12 MRPS18C MSH2 MSN MTAP MTHFD2 MTX1 MYG1 MYO1B NAP1L1 NARS1 NCAPD2 NDUFAF4 NDUFB3 NF2 NHLRC2 NIPBL NPLOC4 NRAS NTMT1 NUP155 NUTF2 OAT OCIAD2 PAPSS2 PARVA PDCD6 PDXK PFAS PFKP PFN1 PGAM1 PGRMC2 PHGDH PKM PLGRKT PLS3 PM20D2 PON2 PPA1 PRPS1 PSMC3IP PSMD10 PTPN1 PYCR1 PYCR2 QPRT RAB11A RAB11B RAB13 RAB14 RAB18 RAB1A RAB1B RAB27A RAB29 RAB2A RAB32 RAB35 RAB3B RAB5C RAB7A RABL3 RAC2 RACK1 RAD23B RALB RAN RAP1B RAP2B RAP2C RBKS RHEB RHOA RHOC RHOG RNASEH2A RNF5 RPL15 RPL18 RPL19 RPL28 RPL3 RPL32 RPL37A RPL4 RPN1 RRAS RRAS2 RSU1 RTCB RTRAF S100A2 SAR1A SARS1 SEC11A SEC24C SEC61A1 SEC61A2 SEPHS1 SET SFXN1 SFXN3 SLC25A24 SLC25A3 SLC25A6 SLC39A7 SLC3A2 SPCS2 SPCS3 SRM STAT1 STT3A STT3B SYNE1 TARDBP TFRC TGFB1I1 TIMM23 TIMM50 TIMM9 TIPRL TLN1 TMCO1 TMEM263 TMX1 TNFAIP2 TOMM40 TPD52L2 TPMT TRIP13 TSLIG3B TXLNA TXLNG TXN UFD1 UGDH UQCRC1 VDAC1 VDAC2

Column: 204_2025_4189_MOESM2_ESM.xlsx-OTA_whole_cell_significant-OFFICIAL_GENE_SYMBOL
Genes (80): ALDH1B1 ALDH9A1 ANP32B ATP5MK ATP6V1G1 AVEN BLOC1S6 CBS CCDC22 CCNH CNP COMMD5 COMMD9 COX5B CSE1L CSTF1 CYB5A DCTPP1 DNM2 DPP9 EEF2 ESYT1 EZR GGPS1 GLB1 GLS GLUD1 GLUD2 GNE GTF3C4 ILK KHDRBS1 KLC2 LEMD3 LIMS1 LMAN1 MT-CO2 MTAP MTX2 NAPRT NDC80 NIBAN1 NSFL1C NUP155 OPA1 PALM2AKAP2 PANK4 PDXK PLGRKT PTPN12 PXN PYCR3 RAB14 RAB1B RAB2A RAB9A RABGGTB RAP1A RAP1B RHEB RHOC RPSA RTRAF SEC23A SEC24C SEC24D SHROOM3 SIGMAR1 SLC25A24 SPC24 SWAP70 TBCA TLE1 TLE4 TLN1 TOLLIP TOR1AIP2 TPD52L1 TPMT TRIP13

Column: 204_2025_4189_MOESM2_ESM.xlsx-OTB_nuclear_significant-OFFICIAL_GENE_SYMBOL
Genes (299): ACADVL ACLY ACOT9 ACSL4 ACTR2 ACTR3 AFDN AFG3L2 AHCY AHSA1 AIP ALDH1B1 ANP32A ANP32B AP1B1 AP2B1 APRT ARF1 ARF3 ARF4 ARFGEF1 ARHGDIA ARPC3 ARPC4 ARPC4-TTLL3 ARPC5 ARPC5L ATAD1 ATP1A1 ATP1A3 ATP1B1 ATP2A2 ATP5F1A ATP5F1B ATP5F1E ATP5MF ATP5MG ATP5PB ATP5PD ATP5PO BET1 BID BSG BUB3 CACYBP CAD CADM1 CAND1 CCDC22 CCDC93 CDK12 CDKN2A CEP55 CLIC4 CLPP CLTC COA7 COLGALT1 COMMD4 COPG1 COX4I1 COX5A CPNE1 CSE1L CSK CTBP1 CTBP2 CTSB CXXC1 CYB5A DCUN1D5 DDX1 DDX19A DHX16 DHX36 DNAJC11 DNAJC3 DNM2 DSP ECPAS EEF2 EHD1 EHD4 EIF4G2 EIF4H ELMO2 EMC2 EMC3 EMC7 EMC8 ENAH ENO1 ERO1A ESYT1 EXOC3 EXOSC10 FARSA FARSB FASN FDPS FKBP4 FLOT1 FLOT2 GFPT1 GLG1 GLO1 GLS GLUD1 GLUD2 GNA11 GNAI3 GNAS GNB1 GNB2 GNB4 GORAB GSTP1 HARS1 HCCS HIP1R HLA-B HSD17B12 IDH2 IFT172 ILK IPO5 IPO9 ISY1 ITGAV ITGB1 ITGB3 KCTD10 LAS1L LDHB LIMS1 LPP LRPPRC M6PR MELTF MLEC MMGT1 MOXD1 MTAP MTHFD2 MTREX MTX2 MVB12A MYO1B MYOF NAA20 NAP1L1 NARS1 NCOA5 NDUFAF3 NDUFAF4 NECAP2 NELFCD NEU1 NF2 NFAT5 NIBAN2 NIP7 NPEPPS NPLOC4 NUP155 NUTF2 NXF1 OCIAD1 OGDH OPA1 OTUD6B PARVA PBRM1 PDXK PFKP PGAM1 PGAM2 PGRMC2 PHB1 PHB2 PIGS PKM PLGRKT PLOD1 PLOD2 PLS3 PM20D2 POLDIP2 PPAT PPP1R8 PPP2R1A PRPS1 PSMC3IP PSMD2 PYCR1 PYCR2 QPRT RAB11A RAB11B RAB14 RAB18 RAB1B RAB29 RAB2A RAB2B RAB35 RAB3B RAB5C RACK1 RAD23B RAP1A RAP2B RARS1 RDX RECQL RHEB RHOC RP2 RPL14 RPL15 RPL3 RPL32 RPL4 RPL7 RPL7A RRAS2 RSU1 RTCB RTL8A RTL8B RTL8C RTRAF S100A9 SAR1A SARS1 SCYL1 SEC11A SEC23A SEC23B SEC24C SEC31A SEPHS1 SH2D4A SKIC2 SLC25A1 SLC25A11 SLC25A13 SLC25A24 SLC25A3 SLC25A5 SLC3A2 SMCHD1 SPCS3 SRM SRPRA STAT1 STIP1 STT3A STT3B SUGT1 TARDBP TCEA1 TCERG1 TIMM10 TIMM13 TIMM50 TIMM8A TIMM9 TLN1 TNFAIP2 TNPO1 TOP1 TPP1 TRIM25 TRIM26 TRIM4 TRMT112 TSG101 TSLIG2 TSLIG3B TUFM TXLNA TXLNG TXNDC12 UBA1 UCHL5 UFD1 UFL1 UGDH UQCRC1 USP14 VARS1 VASP VPS28 VPS35 VPS37B VPS39 VPS45 XRCC6
